Paper: PMC11558206
Gene lists read by software from the paper's tables and supplementary files (Rummagene). Names were converted to human gene symbols, whatever the organism studied; row order is not kept.

Column: BTM2-9-e10697-s001.docx-0-Antibody
Genes (9): PTPRC, CLEC9A, ITGAX, PECAM1, CD68, CXCL1, SIRPA, ITGAM, THY1
